Paper: PMC12037758 (part 1 of 2)
Source: Rummagene, which extracts columns of genes from supplementary tables. Genes are given as human symbols even where the study used another organism, and not in the table's order.

Column: 41467_2025_57994_MOESM3_ESM.xlsx-Table_S6-Unnamed_2
Genes (1353): AACS, AASS, ABCA8, ABCF2, ABCG2, ABHD11, ABHD13, ABHD14A-ACY1, ABHD6, ABO, ACER2, ACER3, ACKR3, ACOT13, ACOX1, ACTN4, ACVR2A, ADAM15, ADAMTS1, ADI1, ADM, ADPRM, ADSS1, AFDN, AFG2B, AGO1, AGRN, AHI1, AHNAK, AHNAK2, AIFM2, AK1, AKAP13, AKAP3, AKAP9, ALAD, ALDH4A1, ALDH6A1, ALG12, ALG14, ALYREF, AMACR, AMDHD1, AMOTL2, ANAPC7, ANGEL1, ANGEL2, ANGPT1, ANGPTL2, ANKLE2, ANKRD12, ANKRD26, ANKRD27, ANKRD37, ANKRD39, ANKRD40, ANKRD44, ANKZF1, ANO1, ANP32A, ANXA1, ANXA6, AP2M1, AP4S1, APOBEC2, APOC1, APOD, APTX, ARB2A, ARF4, ARFGEF1, ARFRP1, ARGLU1, ARHGAP17, ARHGAP18, ARHGEF39, ARID1A, ARID2, ARID4A, ARL4A, ARPC1B, ARRB2, ARRDC3, ASB14, ASCC1, ASH1L, ATF4, ATL3, ATOX1, ATP10D, ATP13A1, ATP2A2, ATP2B1, ATP6V1G1, ATR, ATRX, ATXN7L3B, B3GALT6, BACE1, BAG4, BAZ2B, BBX, BCAR3, BCLAF3, BDH1, BDP1, BET1L, BFAR, BLMH, BLOC1S5, BLZF1, BMS1, BNIP3L, BOD1L1, BOK, BOP1, BPNT1, BRD4, BRD9, BRF2, BRWD3, BTN2A2, C1QB, C1QBP, C1QC, C1S, C2CD3, CAAP1, CALCRL, CALD1, CANX, CAP1, CAPN12, CAV1, CAV2, CAVIN1, CAVIN2, CC2D1B, CCDC107, CCDC112, CCDC126, CCDC14, CCDC174, CCDC32, CCDC43, CCDC50, CCDC80, CCDC88A, CCDC93, CCDC97, CCNB1, CD14, CD163, CD276, CD2BP2, CD34, CD53, CD74, CDC16, CDC42BPA, CDC42EP3, CDC50A, CDK12, CDK2, CDK5RAP2, CDK7, CDKN2AIP, CDV3, CEBPA, CENPB, CENPU, CEP112, CEP290, CEP295, CEP41, CEP70, CEP83, CEP95, CFAP298, CFAP97, CGRRF1, CHCHD2, CHCHD4, CHD2, CHD9, CHST12, CHTOP, CIAPIN1, CIC, CILK1, CIPC, CLEC16A, CLEC20A, CLEC3B, CLN3, CLPP, CMBL, CMC4, CMTR2, CNNM3, CNOT10, CNOT8, CNTD1, CNTRL, COG1, COG5, COG6, COIL, COL14A1, COL16A1, COL1A1, COL1A2, COL3A1, COL4A5, COLEC12, COMMD2, COPB2, COPG1, COQ3, COQ4, COQ5, COQ8A, COQ9, COX15, COX7A1, COX7C, CP, CPLANE1, CPNE2, CPQ, CPSF1, CPT1A, CPVL, CRADD, CRAT, CREB3L2, CRIP1, CRYAB, CRYL1, CSAD, CSF1R, CSPP1, CST3, CTCF, CTDSPL2, CTNNAL1, CTNNBIP1, CUEDC1, CUTC, CWC25, CXCL12, CXCL14, CXCL16, CYB561D2, CYB5A, CYLD, CYP2D6, CYP4V2, CYREN, CYSTM1, CYTH2, DAB2, DAPK1, DAPK3, DCAF17, DCPH1, DCTPP1, DCUN1D5, DDHD2, DDIT3, DDIT4, DDX17, DDX20, DDX39A, DDX41, DDX42, DDX55, DEPTOR, DESI2, DHDDS, DHRS7B, DHX16, DHX38, DHX8, DIAPH1, DLK2, DLL1, DMAC2L, DNAAF10, DNAAF5, DNAJB14, DNAJB4, DNAJB6, DNAJC1, DNAJC15, DNAJC19, DNAJC24, DNAJC25, DND1, DNLZ, DNM2, DNMT1, DOCK9, DOLK, DOLPP1, DOP1B, DPAGT1, DPH5, DPYD, DRAM2, DRC11, DSE, DSTYK, DTWD1, DUSP1, DYNC2I1, DYNLRB2, DYRK2, EBAG9, ECD, ECI2, ECRG4, ECT2, EDC3, EDEM1, EDEM2, EDIL3, EDNRA, EEA1, EEF2KMT, EFCAB14, EFEMP2, EFNA1, EFS, EGLN3, EGR1, EHD2, EID2, EIF2AK4, EIF2B2, EIF3I, EIF4A1, EIF4EBP3, EIF5B, ELL, ELOF1, ELOVL5, ELP6, EME2, EML1, EML5, ENPP6, ENTPD1, EPC1, ERV3-1, ESF1, ETAA1, ETV3, EXOC6, EXOC6B, EXOSC4, EXOSC9, EXT1, F3, FABP3, FADS1, FAM110B, FAM114A1, FAM193B, FAM220A, FAM234B, FAM8A1, FASTKD1, FBLN5, FBXL20, FBXO11, FBXO30, FBXO46, FBXO5, FBXW5, FGL2, FHIP2B, FHL2, FIBIN, FKBP15, FKBP2, FKBP5, FKRP, FKTN, FLNA, FLNB, FN1, FNBP4, FNDC3B, FNDC5, FOS, FOXH1, FOXO1, FOXRED1, FRMD8, FRY, FRZB, FURIN, G2E3, GABPB1, GABRA5, GADD45A, GALNT2, GAS1, GASK1B, GATM, GBA1, GBF1, GCDH, GCHFR, GCLM, GEMIN2, GEMIN5, GEMIN7, GEMIN8, GET1, GET3, GFER, GGA2, GGCT, GIGYF2, GK5, GLCE, GMPPB, GNG11, GNPNAT1, GOLGA2, GOLGA4, GOLGB1, GOLM1, GOPC, GORAB, GORASP1, GPALPP1, GPATCH1, GPATCH4, GPC4, GPCPD1, GPD1, GPKOW, GPR34, GRAMD2B, GSPT1, GSTM5, GTF2B, GTF2F2, GTF2H1, GTPBP1, GTPBP4, GUCY1A1, GUF1, H1-0, H2AC6, H2BC5, HACD1, HACD3, HACL1, HARS2, HAUS1, HAUS6, HBEGF, HBP1, HDGFL2, HDHD5, HEATR6, HELQ, HEPH, HERC4, HEYL, HFE, HGS, HHAT, HIGD1A, HIP1, HIRIP3, HIVEP1, HLCS, HLTF, HMBOX1, HMGN5, HMGXB4, HOMER2, HOOK3, HPS5, HSBP1L1, HSD17B7, HSPA2, HSPA5, HSPB8, HSPBAP1, HYCC2, ID1, ID3, IDH3B, IFI16, IFI27L2, IFI35, IFI6, IFIT2, IFIT3, IFT46, IFT74, IFTAP, IGF1, IGFBP3, IGFBP5, IKBKG, IKZF2, IL4R, ILKAP, ILRUN, IMMP1L, ING4, INO80, INPP4B, INSIG1, INTS13, INTS3, INTS6L, INTS7, IPO11, IQCK, IRAK1, IRF2, IRF7, ISG20L2, ITM2A, ITSN1, ITSN2, JDP2, JMJD4, JPT2, JUN, JUNB, KANSL1, KBTBD2, KCNAB1, KCTD12, KCTD20, KCTD5, KDM1B, KDM5A, KDM7A, KIAA0753, KIAA2013, KIF13A, KIFBP, KIN, KLF10, KLF2, KLF4, KLF7, KLHDC8B, KLHL2, KLHL20, KLHL7, KMT2A, KMT2C, KMT5B, KNOP1, KRIT1, KTN1, LAMA4, LAMB2, LAMTOR2, LANCL2, LAPTM5, LARP1, LDAH, LDB2, LDHA, LDHB, LENG1, LGALS3, LGI4, LIG4, LIMS1, LIN37, LINS1, LIPA, LMAN1, LMCD1, LMTK2, LPL, LPP, LRBA, LRRC1, LRRC40, LRRFIP2, LTBP1, LTBP2, LTV1, LUM, LUZP1, LXN, LYN, LYZ, LZIC, MAD2L1BP, MAGOH, MAGOHB, MAMDC2, MAML2, MAN1C1, MAN2B2, MAOA, MAP1B, MAP9, MAPDA, MAPK9, MBD1, MCC, MCCC1, MCU, MDC1, MDK, MDN1, ME1, MED1, MED12, MED31, MED6, MED9, MEIS2, METTL14, METTL22, MFAP2, MFAP4, MGA, MGP, MGST1, MGST2, MICAL1, MICU2, MIMS2, MINDY1, MIS12, MIS18A, MIS18BP1, MNT, MOSPD1, MOXD1, MPLKIP, MPP1, MPPE1, MPST, MPZL2, MR1, MRC1, MRI1, MRPL14, MRPL20, MRPL3, MRPL36, MRPL39, MRPL42, MRPL44, MRPL46, MRTO4, MS4A7, MSH2, MSL1, MSRB3, MT1E, MTERF1, MTLN, MTMR14, MTMR3, MTPAP, MTRF1, MTUS1, MUL1, MXRA8, MYD88, MYH11, MYL9, MYLIP, MYO10, MYO1E, MYO6, MYOM1, MYRIP, N4BP1, N4BP2L1, N4BP2L2, NAA30, NAA35, NANP, NANS, NARF, NARS2, NCK2, NCOA2, NCOA5, NDUFA1, NDUFAF8, NDUFV2, NECAP1, NECAP2, NECTIN3, NEK1, NELFA, NEMF, NEU3, NFATC2IP, NFIA, NFIB, NFIC, NFIL3, NFKB1, NFRKB, NFX1, NHERF2, NHLRC3, NID1, NKAPD1, NKTR, NLN, NLRC3, NLRC4, NMD3, NME6, NMNAT1, NOA1, NOB1, NOC4L, NOP2, NOTCH3, NQO2, NR1H2, NR4A1, NRDC, NRDE2, NREP, NRIP3, NRN1, NRP1, NSD3, NSRP1, NSUN2, NT5DC1, NTMT1, NUDCD1, NUDT1, NUDT12, NUDT16, NUP107, NUP160, NVL, OCEL1, OCRL, ODF2, OFD1, OGN, OLFML3, ORC3, ORC5, OS9, OSBPL1A, OSBPL9, OSGIN1, OSMR, OTUD6B, OXSR1, P3H1, P3H2, P3H3, PAG1, PALLD, PALS1, PANK3, PAOX, PAPSS1, PAPSS2, PARP8, PAXIP1, PBRM1, PBX2, PCBD2, PCDH18, PCGF1, PCMTD1, PCNX1, PCTP, PDE5A, PDGFRB, PDIA2, PDK1, PDK4, PDLIM3, PDPK1, PELI2, PELO, PEMT, PEX1, PEX26, PGAM5, PGM5, PHACTR2, PHAX, PHF20L1, PHF21A, PHIP, PHKA2, PHYHD1, PIGA, PIGC, PIK3R1, PIK3R4, PKN1, PLA2G15, PLA2G4B, PLA2G6, PLA2G7, PLAAT3, PLAC8, PLAGL1, PLAT, PLCE1, PLEC, PLEKHG3, PLIN3, PLN, PLOD2, PLPP1, PLPP3, PLPP6, PLSCR4, PLXDC1, PLXNA1, PLXNB2, PMP22, PMS1, PMVK, PODXL, POGLUT3, POLG, POLR1G, POLR2C, POLR3D, POLR3K, PON3, POP7, POR, PPARD, PPAT, PPCDC, PPFIA1, PPFIBP1, PPIC, PPID, PPIG, PPIL4, PPM1K, PPP1CA, PPP1R12A, PPP1R14A, PPP1R15A, PPP1R26, PPP2R3C, PPP5C, PPWD1, PRAF2, PRCC, PRELID1, PRELP, PREP, PRICKLE1, PRKCZ, PRMT3, PRNP, PRORP, PROS1, PROSER1, PRPF18, PRPF31, PRPF4, PRR3, PRSS23, PSMA3, PSPC1, PTBP3, PTCD2, PTGDS, PTGES3, PTGR2, PTPN1, PTPN11, PTPRE, PXYLP1, QTRT2, R3HDM4, RAB27A, RAB29, RAB30, RAB3D, RAB3GAP2, RAB8B, RAB9A, RABGAP1, RABGGTA, RAD17, RAD50, RAD51C, RAD9A, RAMP1, RAPH1, RASGEF1B, RASSF1, RBBP6, RBBP9, RBFA, RBM15, RBM15B, RBM3, RBM41, RBM43, RBM48, RBM4B, RBMS1, RBP4, RBPJ, RCL1, RCSD1, RERG, RESF1, REST, RFFL, RFTN1, RFX5, RFXANK, RHOBTB1, RIF1, RINT1, RIOK2, RIOX1, RIOX2, RIT1, RLF, RMC1, RMI1, RNASE4, RNF115, RNF130, RNF138, RNF146, RNF185, RNF214, RNF34, RNF41, ROCK2, RPAP2, RPF1, RPF2, RPL22L1, RPL35, RPL7L1, RPP14, RPP21, RPP30, RPS24, RPS6KB1, RRBP1, RRN3, RRP1, RRP15, RRP36, RRS1, RSF1, RTF1, RTL8C, RTN1, RWDD3, RXRA, S100A11, S100A16, S100A6, S1PR3, SAAL1, SAC3D1, SAFB2, SAP30BP, SAR1B, SAV1, SBDS, SCAF1, SCAF4, SCAMP3, SCAND1, SCAPER, SCHIP1, SCLT1, SCN1B, SCYL3, SDC4, SDHA, SDHAF3, SDHD, SEC22A, SEC22C, SEC23IP, SECISBP2, SEL1L, SELENBP1, SELENOH, SELENOO, SELENOS, SEPTIN10, SERPINA3, SERPINB9, SERPING1, SERTAD2, SETD5, SETMAR, SFRP1, SGK1, SH3BP4, SHLD3, SHQ1, SIAE, SIL1, SIN3B, SIRT7, SKP2, SLC11A2, SLC15A4, SLC16A2, SLC18A2, SLC18B1, SLC25A37, SLC25A42, SLC25A46, SLC2A10, SLC2A4RG, SLC30A1, SLC30A7, SLC31A2, SLC33A2, SLC35B1, SLC35E3, SLC35F6, SLC36A4, SLC37A3, SLC38A9, SLC39A1, SLC39A11, SLC39A7, SLC40A1, SLC41A3, SLC44A2, SLC5A6, SLC66A2, SLC6A6, SLC7A6, SLC7A7, SLC7A8, SLC9D1, SLFN5, SMAD5, SMARCA4, SMC6, SMG8, SNAPC1, SNRNP200, SNRNP27, SNRNP48, SNUPN, SNW1, SNX12, SNX15, SNX19, SNX4, SNX7, SOAT1, SOCS2, SON, SORD, SP100, SP2, SPAG1, SPAG7, SPAST, SPATA22, SPEN, SPIDR, SPMIP11, SPON1, SPOP, SPRYD4, SPTAN1, SPTBN1, SRGN, SRPX, SSPN, ST3GAL6, STARD13, STARD4, STAT2, STAT3, STIM2, STK17A, STK38, STK40, STOM, STUB1, STX10, SUFU, SUN2, SUPT20H, SUPV3L1, SURF6, SUSD6, SVIL, SYCP3, SYNCRIP, SYNE2, SYNGR2, SYNJ2, SYS1, SZRD1, TACC1, TAF15, TAF2, TAF5L, TAGLN2, TANC1, TANGO6, TAOK3, TAX1BP3, TBC1D1, TBC1D2B, TBC1D7, TCF25, TCF7L1, TCFL5, TCHP, TENT5A, TEX10, TEX261, TEX30, TFDP2, TFRC, TGDS, TGFB2, TGFB3, TGFBR3, THAP10, THAP3, THAP6, THBS2, THOC1, THOC2, THUMPD2, THYN1, TIMM21, TIMM22, TIMM8A, TIMP1, TKT, TLE1, TLR4, TM4SF1, TMCO6, TMED3, TMEM100, TMEM101, TMEM109, TMEM11, TMEM134, TMEM143, TMEM150C, TMEM179B, TMEM18, TMEM186, TMEM222, TMEM255A, TMEM256, TMEM260, TMEM267, TMEM38B, TMEM39A, TMEM62, TMEM65, TMEM80, TMEM97, TMOD1, TMSB15B, TNC, TNFRSF10B, TNFRSF19, TNFRSF1A, TNIP1, TNRC18, TOMM20L, TOP1MT, TOP3B, TP53RK, TPD52L1, TPM1, TPM2, TPRG1L, TPRKB, TPST1, TRERF1, TRIB1, TRIM22, TRIM35, TRIM44, TRIM59, TRIP11, TRIP4, TRMT10B, TRMT2A, TRMT6, TRUB2, TSC22D1, TSEN34, TSFM, TSLIG3C, TSNAX, TSPAN15, TSPYL1, TSTD2, TTC14, TTC3, TTC32, TTLL12, TUBB, TUBD1, TUBG1, TUBGCP5, TUFT1, TXNIP, TYW2, UACA, UBE2J2, UBFD1, UBL4A, UBXN4, UBXN8, UCK2, UCKL1, UCP2, UFL1, UFSP2, UHMK1, UNG, UPRT, USP13, USP24, USP34, USP38, USP48, USP6NL, UTP11, UTP14A, UTP14C, UTP23, VAC14, VAMP1, VARS1, VARS2, VASP, VDAC1, VIM, VIPAS39, VPS25, VPS26B, VPS35L, VPS37B, VPS4A, VRK2, WASL, WBP1, WDFY2, WDR13, WDR36, WDR44, WDR48, WDR5, WDR73, WDR83OS, WDSUB1, WIPF1, WTAP, XAF1, XPC, XRCC4, XTBD1, YES1, YLPM1, YWHAB, ZBTB2, ZBTB20, ZBTB21, ZBTB35, ZBTB48, ZC2HC1A, ZC3H13, ZC3H7B, ZCCHC24, ZDHHC9, ZFAND3, ZFP30, ZFP91, ZFX, ZMAT1, ZMYM4, ZNF106, ZNF140, ZNF181, ZNF222, ZNF224, ZNF256, ZNF268, ZNF28, ZNF280D, ZNF287, ZNF292, ZNF304, ZNF318, ZNF326, ZNF337, ZNF350, ZNF398, ZNF410, ZNF426, ZNF436, ZNF524, ZNF564, ZNF574, ZNF596, ZNF605, ZNF608, ZNF609, ZNF613, ZNF623, ZNF639, ZNF658, ZNF689, ZNF7, ZNF706, ZNF800, ZNF830, ZNRF2, ZRANB1, ZSCAN18, ZSWIM6

Column: 41467_2025_57994_MOESM3_ESM.xlsx-Table_S7-Unnamed_1
Genes (84): ALKBH3, AR, ARNT, ARNT2, ATF3, ATF4, ATF5, BANP, BRCA1, CREB1, CTNNB1, DLX6, DMRT1, DYRK1A, E2F1, E4F1, EGR1, ELK1, EP300, FOXE1, FOXG1, FOXJ2, GLI3, GUCY1B1, HDAC1, HDAC4, HES4, HIF1A, HNF4A, HOXB6, HSF1, HSF2, IRF1, JUN, MAX, MYC, MYCN, MYOD1, NF1, NFIL3, NFKB1, NPM1, NR3C1, NRF1, OVOL3, PAX4, PCGF1, PITX1, PPARG, RB1, RELA, RFX1, RFX7, RORA, RUNX3, SMAD4, SNIP1, SOAT1, SP1, SP3, SPI1, SREBF1, SRF, STAT1, STAT3, STAT5B, TAF9B, TCF3, TCF4, TOP2B, TP53, VHL, WT1, YY1, ZNF197, ZNF213, ZNF257, ZNF329, ZNF507, ZNF513, ZNF528, ZNF581, ZNF589, ZNF660

Column: 41467_2025_57994_MOESM3_ESM.xlsx-Table_S8-Unnamed_1
Genes (1523): AAAS, AADAT, ABAT, ABCA1, ABCA13, ABCB1, ABCG2, ABL2, ACAD11, ACER2, ACSF2, ACSS3, ACTC1, ADAMTS6, ADAMTS8, ADAP1, ADCK2, ADCY4, ADCY8, ADD3, ADGRL3, ADGRL4, ADHFE1, ADM2, ADPRH, ADRA2A, ADTRP, AEN, AFF1, AGO2, AGPAT2, AHI1, AKAP17A, AKNA, ALDH1A3, ALDH3A1, ALDH3A2, ALDH7A1, ALDH8A1, ALG11, ALKBH2, ALOXE3, ALPK1, ALPK2, ALX1, AMH, AMOTL2, ANGPTL4, ANKRD13B, ANKRD24, ANKRD34A, ANKRD42, ANKRD44, ANLN, ANP32E, ANPEP, ANTXR1, AP5Z1, APC2, APCDD1, APOBEC3B, APOBEC3D, APOBEC3H, APRT, AREG, ARHGAP11A, ARHGAP19, ARHGAP24, ARHGAP27, ARHGAP32, ARHGAP39, ARHGDIB, ARHGEF1, ARHGEF28, ARHGEF39, ARHGEF5, ARHGEF6, ARID5B, ARL2BP, ARL6IP4, ARMC7, ARRDC4, ARVCF, ASF1B, ASPM, ASTN1, ATAD2, ATAD5, ATF3, ATF4, ATG14, ATP6V1B1, ATP8B4, ATXN1, ATXN7L2, AUNIP, AURKA, AURKB, B3GALNT1, B3GALT1, B3GALT4, B4GALT3, BACH2, BAG1, BANP, BARD1, BBIP1, BBS4, BCAS1, BCL11B, BCL6, BCL7A, BCO1, BDKRB1, BEND7, BEX2, BHLHA15, BHLHE22, BHLHE41, BICRA, BIRC3, BIRC5, BLK, BLZF1, BMP2, BMP4, BORA, BPIFC, BRCA2, BRD1, BRD2, BRD4, BRINP2, BRIP1, BRPF1, BRPF3, BRSK1, BSN, BTG2, BTN3A3, BUB1, BUB1B, C1QTNF2, C2CD4A, C2CD4B, C5orf46, C8orf82, CABLES1, CABP4, CACFD1, CACNA2D4, CACNB1, CACNB3, CADPS2, CALCR, CALHM2, CALM3, CAMK2N2, CAPN11, CAPN15, CAPN3, CAPN5, CARD9, CASS4, CATSPERZ, CAV1, CAV2, CAVIN2, CBARP, CBFA2T2, CBLL1, CBR3, CC2D2A, CCDC120, CCDC134, CCDC14, CCDC142, CCDC15, CCDC34, CCDC62, CCDC8, CCDC85B, CCDC9, CCL5, CCNA2, CCNB1, CCNB2, CCND1, CCNE2, CCNL1, CCNT2, CCP110, CD163, CD82, CD83, CDC20, CDC25C, CDC50A, CDC7, CDCA2, CDCA3, CDCA5, CDCA7, CDCA7L, CDCA8, CDH11, CDH17, CDK1, CDK17, CDK2, CDK20, CDKN2B, CDKN2C, CDKN2D, CDKN3, CDT1, CDYL, CEBPA, CENPA, CENPH, CENPI, CENPK, CENPM, CENPN, CENPT, CENPW, CEP55, CEP70, CEP89, CEP95, CFL2, CHAC1, CHAD, CHAF1B, CHCHD5, CHD7, CHIC2, CHKA, CHRNE, CHST10, CHST14, CIART, CISD3, CIT, CITED2, CITED4, CKAP2, CKAP2L, CKLF, CKS1B, CLCF1, CLCN6, CLCN7, CLDN1, CLEC11A, CLK4, CLSPN, CMTM1, CNIH2, CNKSR1, CNKSR3, CNR1, CNST, CNTFR, CNTNAP1, COA1, COA5, COA7, COL13A1, COL21A1, COMMD2, COPG2, CORO1A, COX18, COX6B2, CP, CPD, CRABP2, CRAMP1, CREB3L4, CREB5, CREBBP, CREBRF, CRIP1, CROT, CSE1L, CSGALNACT1, CSRNP1, CTNS, CTSC, CTSO, CUBN, CUL7, CXCL1, CXCL3, CXCL6, CYP1B1, CYP27B1, CYP27C1, CYP7A1, CYP7B1, CYTH1, CYTL1, DAAM1, DAB1, DAGLB, DALRD3, DAPK1, DBF4B, DBP, DCK, DDIAS, DDIT3, DDIT4, DDR1, DDX11, DDX31, DDX49, DDX60, DEDD2, DELE1, DENND6B, DEPDC1, DEPDC1B, DGKD, DGKI, DHCR24, DHX34, DHX37, DIAPH3, DIO1, DIRAS3, DISP1, DIXDC1, DLGAP1, DLGAP5, DLL1, DLX2, DMTN, DNAH10, DNAH5, DNAH6, DNAJC2, DNM1, DNMT3B, DOCK2, DOCK3, DOT1L, DPF3, DPT, DROSHA, DSCC1, DTX3, DTYMK, DUSP10, DUSP16, DUSP5, DUSP8, DVL2, DYNC1I1, DYRK1A, DZIP1, E2F2, E2F6, E2F8, EBAG9, EBF1, ECHDC1, ECT2, EDN1, EDNRB, EEF1A2, EEIG2, EGLN2, EGR1, EGR2, EHD3, EIF1B, EIF2AK1, ELAVL3, ELFN2, ELL, ELMO1, ELMOD2, ELOA, ELOVL6, EMB, EMILIN2, ENO2, EOGT, EOMES, EP300, EPC1, EPC2, EPHB6, ERCC6L, ERI2, ERLEC1, ERN1, ESCO2, ESPL1, ESS2, ETFRF1, ETS1, ETS2, EXPH5, EXTL2, EZH2, F3, FAAP20, FABP5, FAM110B, FAM111B, FAM131A, FAM131C, FAM167A, FAM193A, FAM193B, FAM50B, FAM78A, FAM8A1, FANCD2, FANCL, FBLN1, FBLN2, FBRS, FBXO32, FBXO8, FBXW4, FBXW7, FER1L6, FES, FGD4, FGF7, FIGNL1, FILIP1L, FKBP1B, FKBP5, FLCN, FNBP4, FNIP2, FOS, FOSB, FOSL2, FOXA1, FOXC1, FOXF1, FOXJ3, FOXM1, FOXO1, FOXP1, FRAT1, FREM3, FSCN1, FUT8, FUZ, FZD7, FZD9, GAB2, GABPB1, GABRE, GAD2, GADD45A, GALC, GALNT12, GAREM2, GASK1A, GASK1B, GBA2, GBP7, GCNT2, GDF15, GDF6, GDNF, GEM, GEN1, GFAP, GHDC, GIGYF1, GINS1, GINS2, GJA5, GKAP1, GLIS3, GLRX5, GLYATL1B, GMFB, GNB4, GNG2, GNG3, GNPDA2, GOLIM4, GON7, GORAB, GPATCH1, GPATCH11, GPATCH3, GPATCH8, GPC6, GPR146, GPR161, GPR176, GPR85, GPRASP1, GPX1, GRAMD2B, GREM2, GRHL1, GRIK5, GRIN2A, GSR, GSTCD, GSTO1, GTF2IRD1, GTPBP4, GTSE1, GUCY2C, GYPC, H1-0, H1-4, H2AC21, H2AC8, H2AX, H2AZ1, H2BC15, H2BC18, HACD4, HAPLN3, HAS1, HAS2, HASPIN, HAUS5, HBEGF, HBP1, HCFC1R1, HCRTR1, HDHD2, HEBP2, HECW2, HELLS, HELZ2, HERC5, HES1, HES4, HEXIM2, HIC1, HID1, HINT3, HIRIP3, HIVEP1, HJURP, HLF, HLX, HMGB1, HMGB2, HMGN4, HMMR, HMOX1, HNRNPA1L2, HOXA2, HOXA3, HOXB9, HPF1, HPGD, HPRT1, HRCT1, HROB, HS3ST3A1, HSD17B1, HSF2BP, HSPBAP1, ICA1, ICAM1, ID4, IER2, IER3, IER5, IFIT2, IFIT3, IFITM10, IFNE, IFRD1, IGFBP6, IGSF9B, IL11, IL12A, IL17RD, IL1RN, IL33R, IL6, IMMT, IMP3, IMPACT, INCA1, INCENP, ING4, INHBA, INHBB, INO80D, INSIG2, INSR, IPPK, IQGAP3, IQUB, IRAK2, ISG15, ISG20, ITGA4, ITGA6, ITGA9, ITGB3BP, ITGB8, ITPA, ITPRIP, JAG1, JAG2, JMJD1C, JMY, JPH3, JRK, JUN, KANSL1, KANSL1L, KARS1, KAZALD1, KBTBD4, KCNA3, KCNE4, KCNG1, KCNH1, KCNJ14, KCNJ16, KCNK6, KCNMB4, KCNN4, KCNT2, KCTD12, KCTD13, KCTD14, KDELR3, KDM3A, KDM4B, KDM5B, KDM6A, KDM6B, KDM7A, KHDC1, KHDC4, KIAA0408, KIAA1217, KIAA1671, KIF11, KIF14, KIF15, KIF17, KIF18A, KIF18B, KIF20A, KIF20B, KIF22, KIF23, KIF24, KIF2C, KIF4A, KIF9, KIFC1, KIFC2, KLF10, KLF11, KLF15, KLF3, KLF4, KLHDC1, KLHDC3, KLHL21, KLHL23, KLHL24, KLHL26, KMT2B, KNL1, KNSTRN, KNTC1, KPNA2, KRABD2, KRR1, KRTAP3-3, LATS2, LAYN, LBHD1, LBR, LCMT2, LDAF1, LENG1, LEPROT, LEPROTL1, LGR4, LGR5, LHFPL2, LIF, LIG1, LIMD2, LMBR1, LMCD1, LMNB1, LMNB2, LPCAT2, LRBA, LRIF1, LRIG3, LRR1, LRRC4, LRRC40, LRRC8E, LRRCC1, LRRN4, LRRTM4, LSM5, LTO1, LURAP1L, LYPD1, LYPLA1, LYPLA2, MAD2L1, MAF, MAFB, MAFG, MAGEF1, MAGEH1, MAGI2, MAL2, MAML1, MAMSTR, MAN2C1, MANSC1, MAP2K5, MAP2K6, MAP3K1, MAP3K10, MAP3K13, MAP3K14, MAP9, MAPDA, MAPK12, MASTL, MAU2, MBD6, MBNL3, MBOAT1, MBTD1, MCF2L, MCM10, MCM3, MCM4, MCM5, MCM6, MCM7, MCTP1, MCUB, MDM2, MECOM, MELK, METTL21A, METTL3, METTL8, MFAP3L, MFN1, MFSD2A, MGAT5B, MICAL1, MIGA1, MINDY2, MINPP1, MIS18BP1, MIXL1, MKI67, MKNK2, MLF1, MLKL, MLPH, MLX, MMAA, MMACHC, MMP25, MMS22L, MPHOSPH8, MPPE1, MRI1, MROH1, MROH6, MRPL10, MRPL3, MRPS21, MRPS33, MSC, MSX1, MTAP, MTHFSD, MTMR11, MTMR3, MTRF1, MTUS1, MX1, MXD3, MYBL1, MYBL2, MYCBP, MYLIP, MYO19, MYO3A, MYPN, NAALADL1, NABP1, NAPRT, NASP, NAT1, NAV3, NCAPD2, NCAPG, NCAPG2, NCAPH, NDC1, NDC80, NDE1, NDP, NDST1, NDUFAB1, NEDD1, NEIL3, NEK2, NEK9, NES, NEU1, NEURL1B, NEURL3, NF2, NFIL3, NFKBIB, NFS1, NGEF, NHERF2, NHLRC1, NIT1, NKPD1, NLGN3, NLRC4, NME7, NOAZFP, NOVA1, NOXRED1, NPR3, NR1D1, NR2F6, NR3C2, NR4A2, NRG1, NRG2, NRIP1, NRN1, NSL1, NSMCE1, NSMCE4A, NSRP1, NTNG2, NTRK2, NUAK2, NUBP1, NUBPL, NUDT11, NUDT15, NUDT8, NUF2, NUFIP1, NUP37, NUP43, NUSAP1, OAS1, OAS2, OASL, OGG1, OIP5, OLFML1, OMA1, OPCML, ORC1, ORC2, OSBPL3, OSER1, OSGEPL1, OSGIN1, OST4, OTOGL, OTUD1, OTUD3, OTUD7A, OXCT1, PABIR2, PAG1, PANX1, PAPLN, PAPPA, PARP1, PARP6, PARPBP, PATZ1, PBK, PBLD, PCBP3, PCDH1, PCLAF, PCMTD1, PCNA, PCOLCE, PDCD2, PDE4B, PDE4D, PDIK1L, PDZD11, PDZD2, PELI2, PER1, PER2, PER3, PEX11G, PEX2, PFKFB2, PFKFB4, PGAP3, PHC1, PHF19, PHF21A, PHF21B, PHLDA1, PHLDA2, PHLDB3, PHTF1, PI3, PIANP, PIAS4, PIGW, PIK3AP1, PIK3R3, PIM3, PIMREG, PIP4P1, PISD, PKD1L1, PKMYT1, PKN3, PLA2G4C, PLAG1, PLAGL2, PLCXD2, PLD6, PLEKHG4, PLEKHJ1, PLEKHM1, PLEKHM2, PLEKHO1, PLGRKT, PLIN2, PLK1, PLK2, PLK3, PLK4, PLPP7, PLSCR1, PLSCR3, PLXDC2, PMAIP1, PNKP, PNRC1, POC1A, PODNL1, POLA1, POLA2, POLE, POLE2, POLG2, POLI, POLQ, POLR2G, PON3, POU2F1, POU2F2, PPARG, PPAT, PPIF, PPIL3, PPP1R10, PPP1R15A, PPP1R35, PPRC1, PRC1, PRDM1, PRDM5, PRICKLE2, PRIMPOL, PRKAR2B, PRKCZ, PRKD3, PRKG1, PRKRA, PRKRIP1, PROB1, PROSER2, PRPF38B, PRPS2, PRR11, PRR3, PRRG2, PRRT2, PRRT3, PRTFDC1, PSD2, PSIP1, PSMB10, PSMB8, PSMB9, PSMC3IP, PSRC1, PTBP2, PTCH1, PTGER2, PTGER4, PTGS2, PTHLH, PTN, PTPN18, PTPRQ, PTPRR, PTPRU, PTTG1, PTX3, PUS3, PWWP2A, PYCR2, PYGM, PYGO2, PYROXD2, QRICH2, RAB11FIP1, RAB24, RAB27A, RAB27B, RAB38, RACGAP1, RAD51, RAD51AP1, RAD54B, RAD54L, RADX, RANBP1, RANGRF, RASAL2, RASGEF1B, RASSF6, RB1, RBAK, RBM19, RBM38, RBM46, RBM48, RCC1, RCSD1, RECQL, RECQL4, RELB, RESF1, REXO5, RFC2, RFC3, RFC4, RFC5, RFX3, RGMB, RHOD, RHOU, RICTOR, RILPL2, RLF, RMDN1, RMDN2, RMND5B, RNASEH2A, RND3, RNF138, RNF144B, RNF169, RNF19B, RNF215, RNF223, RNF44, RNFT2, ROBO3, ROR2, RORA, RPA2, RPA3, RPAIN, RPL17, RPL22L1, RPP25, RPUSD2, RRAD, RRAGB, RRM1, RRM2, RRP12, RRP36, RRP9, RSAD1, RSRC2, RTKN2, RTL9, RUVBL1, RWDD2B, RYBP, S100A10, S100A3, S100A4, S1PR1, S1PR2, SACK1D, SACK1G, SACK1H, SAMD9L, SAPCD2, SAR1B, SARDH, SASS6, SAXO1, SCARA3, SCG2, SCN1A, SCN2A, SCRN3, SCYL2, SCYL3, SDE2, SDHAF3, SDR39U1, SDR42E1, SDSL, SELENBP1, SEMA3D, SEMA6A, SERBP1, SERPINB1, SESN2, SETBP1, SETD4, SETD7, SFMBT1, SFXN3, SGCZ, SGK1, SGMS2, SGO1, SGO2, SGPL1, SH2D5, SHANK1, SHCBP1, SHROOM3, SHROOM4, SIK3, SIM2, SIPA1L2, SIRT1, SKA1, SKA3, SKP2, SLAIN2, SLC10A4, SLC16A2, SLC16A6, SLC19A2, SLC22A17, SLC22A23, SLC25A10, SLC25A13, SLC25A25, SLC25A34, SLC26A11, SLC27A5, SLC2A3, SLC2A4RG, SLC35A1, SLC35B1, SLC35F2, SLC38A4, SLC38A7, SLC3A2, SLC43A2, SLC44A5, SLC4A4, SLC4A8, SLC66A1, SLC6A15, SLC7A11, SLC8A1, SLCO4A1, SLCO5A1, SLF1, SLFN5, SMAD6, SMAGP, SMARCA2, SMC2, SMC4, SMC6, SMCR8, SMIM15, SMIM19, SMYD3, SNCG, SNX16, SNX7, SOCS3, SORD, SP4, SPAG5, SPATA6, SPATC1L, SPC24, SPC25, SPHK1, SPHKAP, SPNS1, SPPL2A, SPRY2, SPRY4, SPSB3, SQSTM1, SRBD1, SRC, SRGAP1, SSRP1, SSX2IP, ST14, ST6GAL1, STARD10, STARD13, STIL, STK35, STMN1, STN1, STOML2, STON2, STRC, STS, STT3A, STX3, STXBP6, SURF2, SUSD1, SYNE2, SYNGAP1, SYT11, SYT5, TACC3, TADA3, TAF12, TAF13, TAF1A, TAF1C, TAF1D, TAF4B, TAF9, TARS3, TBC1D15, TBC1D30, TBC1D4, TBC1D7, TBCEL, TBX2, TBX3, TCAF1, TCF19, TCF4, TCF7, TCIM, TCP11L2, TEDC2, TEPSIN, TESK2, TET2, TET3, TFDP1, TFPT, TGFB1, TGFB2, TGIF1, THBS2, THNSL2, THUMPD1, THUMPD3, THY1, TIFA, TIGD6, TIMD4, TIMM44, TIMM8A, TK1, TKTL1, TLE4, TMCC3, TMEM119, TMEM123, TMEM138, TMEM140, TMEM154, TMEM186, TMEM243, TMEM35A, TMEM35B, TMEM37, TMEM50B, TMEM86A, TMEM86B, TMEM88, TMEM9B, TMPO, TMX3, TNFAIP3, TNFRSF10A, TNFRSF10B, TNFRSF11B, TNFSF12, TNRC6C, TOP2A, TOPBP1, TOR3A, TOX3, TP53BP2, TP53INP1, TPD52L1, TPRKB, TPX2, TRAF1, TRAPPC4, TRERF1, TRIB1, TRIB3, TRIL, TRIM14, TRIM34, TRIM6, TRIM67, TRIP13, TRIT1, TRMT44, TRNP1, TROAP, TRPM2, TRPM8, TSC22D1, TSC22D2, TSLIG3B, TSPAN9, TSTD2, TTC38, TTF2, TTK, TTN, TUBB4B, TUFT1, TUSC3, TWNK, TXNIP, TYMS, TYRO3, UBA5, UBA7, UBAP1, UBE2L6, UBE2T, UBLCP1, UBN2, UBR7, UBXN2A, UBXN2B, UCP2, UMODL1, UPP1, URGCP, USP11, USP13, USP31, USP36, USP42, USP53, UVRAG, VANGL1, VAT1L, VCAN, VCF2, VEGFD, VGF, VGLL3, VPS51, VRK1, VSIG10, VWA8, WDHD1, WDR24, WDR27, WDR43, WDR76, WDR81, WHAMM, WHRN, WNK4, XIRP2, XKR5, XKR8, XRCC1, XTBD1, XYLB, YAF2, YBEY, YJU2B, YRDC, YTHDC1, YY1AP1, ZBTB10, ZBTB12, ZBTB20, ZBTB24, ZBTB3, ZBTB40, ZBTB43, ZC3H12C, ZC3H6, ZC3H8, ZCCHC2, ZCCHC3, ZDHHC4, ZFAND5, ZFHX2, ZFP28, ZFP36L1, ZFP64, ZFTRAF1, ZFYVE1, ZFYVE26, ZFYVE27, ZGLP1, ZHX2, ZIC2, ZKSCAN2, ZKSCAN4, ZNF10, ZNF12, ZNF143, ZNF154, ZNF16, ZNF174, ZNF175, ZNF185, ZNF202, ZNF227, ZNF251, ZNF256, ZNF263, ZNF264, ZNF266, ZNF267, ZNF316, ZNF317, ZNF329, ZNF331, ZNF333, ZNF350, ZNF354A, ZNF366, ZNF367, ZNF382, ZNF385A, ZNF394, ZNF408, ZNF416, ZNF418, ZNF438, ZNF460, ZNF473, ZNF527, ZNF528, ZNF567, ZNF57, ZNF574, ZNF575, ZNF583, ZNF600, ZNF614, ZNF615, ZNF619, ZNF641, ZNF671, ZNF699, ZNF707, ZNF74, ZNF77, ZNF773, ZNF777, ZNF778, ZNF79, ZNF792, ZNF804A, ZNF805, ZNF816, ZNF84, ZNF850, ZNF875, ZRANB1, ZSCAN20, ZSCAN32, ZSWIM4, ZSWIM5, ZSWIM6, ZSWIM8, ZWILCH, ZWINT
